Paper: PMC12251309
Source: Rummagene, which extracts columns of genes from supplementary tables. Genes are given as human symbols even where the study used another organism, and not in the table's order.

Column: molecules-30-02873.nxml-Table_A1-Atom_2
Genes (7): PLAC8, C3, C12orf57, C4A, C6, C2, C7

Column: molecules-30-02873.nxml-Table_A1-Atom_3
Genes (6): C5, C3, C9, C4A, C7, C2

Column: molecules-30-02873.nxml-Table_A2-Atom_4
Genes (9): C2, C7, C5, C3, C12orf57, C4A, C6, PLAC8, C9

Column: molecules-30-02873.nxml-Table_A2-Atom_5
Genes (8): C3, C12orf57, C2, C4A, C5, C7, C9, C6
